Paper: PMC12166562
Gene lists read by software from the paper's tables and supplementary files (Rummagene). Names were converted to human gene symbols, whatever the organism studied; row order is not kept.

Column: 12937_2025_Article_1160.nxml-Table_2-Nearest_Genes
Genes (11): FZD1, DOK2, EMCN, RBM43, HMX3, PRMT3, SEPTIN9, LRFN5, MYO5B, MROH2B, PLEKHA7

Column: 12937_2025_Article_1160.nxml-Table_3-Nearest_Genes
Genes (13): SORBS1, LRFN2, KCNH7, LRRC3B, NMD3, RBM43, EMB, NUFIP1, SEPTIN9, SHB, FBXW7, PRKCZ, FZD1

Column: 12937_2025_Article_1160.nxml-Table_4-Nearest_Genes
Genes (9): DLL1, ADAM12, ATP2B4, NSUN3, VAMP3, HMHB1, PFN2, NPHS1, CAVIN4

Column: 12937_2025_Article_1160.nxml-Table_5-Nearest_Genes; 12937_2025_1160_MOESM1_ESM.docx-7-Nearest_Genes
Genes (10): HDAC3, CFAP418, PTBP2, STUM, NPVF, SNAI2, PRLR, TNS1, PDE4B, LRP1B

Column: 12937_2025_1160_MOESM1_ESM.docx-0-Nearest_gene
Genes (58): UVRAG, NOCT, TMEM176A, RABEP1, SYNJ2, KCNH7, MROH2B, TMEM230, NR2F2, ARRB1, PIK3C3, GNAI3, SHISA8, CAVIN4, FZD8, PRMT3, MAP2K6, STEAP4, TMEM232, SLC27A6, MCF2L2, TSNARE1, MYLK4, HMX3, NHSL3, GPC5, HTR1E, RBM43, PPDPFL, CNTN4, HMHB1, SEPTIN9, MIXL1, PPARG, GRID2, PAK5, HECA, DOCK10, RSRC1, KCNU1, NSUN3, ERGIC1, COL5A3, STMN2, PLCL1, MYO5B, ACO1, ARRDC4, DOK2, FZD1, CPAMD8, EMCN, MAP3K7, LRFN5, CCDC198, PLEKHA7, VIRMA, ROBO1

Column: 12937_2025_1160_MOESM1_ESM.docx-1-Nearest_gene
Genes (45): MROH2B, SORBS1, ZFP36L2, FBXW7, XYLT1, ARPC5, AGTRAP, SNCA, CBLN1, ADAMTS16, JARID2, NMD3, EMB, SEPTIN9, KCNH7, HBS1L, SGCD, SMG7, LRRC3B, CXADR, CALM3, PPP6R2, ACTN2, SYNJ2, MGAM, TMEM230, SHMT1, SLC35F4, RBM43, SHB, LRFN5, ASB3, NREP, OTOG, TMEM176A, C1orf174, NUFIP1, LRFN2, DOK2, COL5A3, SOX9, FZD1, RSRC1, H3Y1, PRKCZ

Column: 12937_2025_1160_MOESM1_ESM.docx-2-Nearest_gene
Genes (62): MIXL1, VPS53, CCDC179, SLITRK6, DLG2, NT5E, ATP2B4, FREM3, NOCT, PLCH2, GALNT18, PFN2, KCNRG, BICD1, URI1, SORBS1, KIF26B, NREP, EMB, THBS4, SNAI2, ADAM12, SCN8A, MAP3K7, AFF3, S100PBP, MCF2L2, SOCS6, CAVIN4, BUD13, ITGBL1, DOK2, SOX4, NRXN1, DAPK1, NAF1, NPVF, EFNA5, EMCN, KCNQ1, ARRDC4, GRID2IP, DLL1, VAMP3, ETAA1, BOD1L1, CSMD1, SCP2D1, CCN2, ERVMER34-1, UBR2, NPHS1, QKI, SEPTIN9, ADAMTSL1, CPNE2, HMHB1, ERGIC1, EPB41L4B, TAB2, WWOX, NSUN3

Column: 12937_2025_1160_MOESM1_ESM.docx-3-Nearest_gene
Genes (49): PDE4B, GPBP1L1, WDR41, CBLN1, TBC1D1, RIPK2, ASPH, ISL1, AFF4, MME, EYS, FRMD5, LRRIQ3, PUM3, CFAP418, SLC4A10, TRAF3IP2, PAK5, GPCPD1, ROBO1, PTBP2, NPVF, PSMD14, PRLR, DLG2, PER3, RGCC, TNS1, TRIP11, KLF3, HDAC3, MROH9, HTR7, CNTNAP5, SCN8A, CELA3B, ATRNL1, SNAI2, ETNK1, PDE3A, DNAAF5, CCDC172, DOK6, LRP1B, HTATIP2, STUM, OLIG2, PYCR1, MET

Column: 12937_2025_1160_MOESM1_ESM.docx-4-Nearest_Genes
Genes (19): PRMT3, PPARG, TSNARE1, SEPTIN9, EMCN, RBM43, NOCT, HMX3, FZD1, CAVIN4, NSUN3, TMEM176A, MROH2B, GRID2, MAP3K7, MYO5B, PLEKHA7, LRFN5, DOK2

Column: 12937_2025_1160_MOESM1_ESM.docx-5-Nearest_Genes
Genes (19): KCNH7, RBM43, SORBS1, H3Y1, FZD1, NREP, NMD3, XYLT1, C1orf174, NUFIP1, MROH2B, SEPTIN9, SHB, JARID2, PRKCZ, EMB, LRRC3B, LRFN2, FBXW7

Column: 12937_2025_1160_MOESM1_ESM.docx-6-Nearest_Genes
Genes (10): ADAM12, CAVIN4, NPHS1, PFN2, ATP2B4, VAMP3, NREP, HMHB1, DLL1, NSUN3
